Source: Rummagene, which extracts columns of genes from supplementary tables. Genes are given as human symbols even where the study used another organism, and not in the table's order.

Genes (530): ABCF1, ABHD14B, ACAA1, ACLY, ACOT7, ACTB, ACTG1, ACTN1, ACTR1B, ADAR, ADH5, ADPGK, ADRM1, ADSL, AGL, AHCY, AHCYL1, AHNAK, AHSA1, AIG1, AKAP8, AKR1A1, AKR1C2, ALDH18A1, ALDOA, ALG13, AMPD2, ANAPC7, ANKRD13A, ANXA1, ANXA11, ANXA2, ANXA4, AP1B1, AP2B1, APBA3, APEH, APOL2, ARF4, ARHGDIA, ARID1A, ARL2BP, ARL3, ARPC1B, ARPC4, ASF1B, ASNS, ATP1A1, ATP5F1A, ATP5MF, ATP6V1A, ATP6V1G1, ATXN10, ATXN2L, AUP1, AVEN, BAG5, BRAT1, BUB3, BZW2, C2CD2, CAD, CALR, CAND1, CANX, CAP1, CAPN1, CAPZB, CARM1, CBX3, CCT2, CCT3, CCT4, CCT5, CCT6A, CCT7, CCT8, CD2AP, CEP85, CFL1, CHML, CIP2A, CISD2, CKAP5, CLIC1, CLIC4, CLTC, CNN2, CNN3, COMT, COPB1, COPB2, CORO1C, COTL1, CPNE1, CPNE3, CRKL, CRLF3, CSE1L, CSTB, CSTF1, CSTF2, CTTN, CWF19L1, CYRIB, DCUN1D1, DDX21, DDX39A, DDX5, DENR, DHCR24, DHX15, DHX36, DHX9, DIS3, DNA2, DNAJC7, DSP, DSTN, DUSP3, DYNC1H1, ECHDC3, ECHS1, ECI1, EEF1A1, EEF1A2, EEF1G, EEF2, EFHD2, EGFR, EHD1, EIF3D, EIF3E, EIF3F, EIF3H, EIF4A1, EIF4E, EIF4G1, EIF5A, EIF5A2, EIF6, ELOB, ENO1, EPRS1, EPS8L2, ERAL1, ERH, ERP29, ESD, ESYT1, EXOC1, FAM120A, FASN, FASTKD4, FBLIM1, FDFT1, FEN1, FLII, FLNA, FLNB, FLOT1, FXR1, G6PD, GALK1, GANAB, GAPDH, GAPVD1, GART, GBP1, GBP6, GCN1, GEMIN5, GLRX, GLRX3, GMPS, GNAI2, GNAI3, GNB1L, GRSF1, GSPT1, GSTO1, GSTP1, GYG1, HACL2, HADHA, HDHD5, HK1, HM13, HMGCS1, HNRNPF, HNRNPH1, HNRNPK, HNRNPL, HNRNPM, HNRNPU, HPRT1, HPS6, HSDL2, HSP90AA1, HSP90AB1, HSP90B1, HSPA14, HSPA4, HSPA8, HSPA9, HSPD1, HUWE1, IARS2, ICMT, IFT52, IGSF3, ILK, IMPDH2, IPO11, IPO4, IPO5, IPO7, IQGAP1, ISCU, ISG15, ITGB4, JUP, KARS1, KDSR, KHDRBS1, KIFBP, KLC1, KPNA1, KPNA2, KPNA6, KPNB1, KRT13, KRT15, KRT17, KRT5, KRT7, KRT81, KYAT3, LANCL2, LAP3, LCP1, LDHA, LDHB, LGALS1, LRBA, LRPPRC, LRRC47, LRRN3, LSM6, LYRM7, MAGEA4, MAGED2, MARS1, MAVS, MBNL2, MBNL3, MCM2, MCM3, MCM5, MCMBP, MDH1, MMS19, MTCH2, MTHFD1, MTHFS, MYBBP1A, MYH9, MYL12B, NARS1, NASP, NCAPD2, NCAPH, NDC1, NDRG1, NDUFB4, NEK9, NFIB, NHLRC2, NLRP2, NMD3, NME1, NME2, NNT, NOSIP, NPEPPS, NPM1, NPM3, NSDHL, NSUN2, NUBP2, NUDC, NUP155, NUP160, OAT, OBI1, OLA1, PAICS, PAK2, PAPOLA, PARK7, PBK, PCBP1, PCBP2, PCYOX1, PDCD6IP, PDIA3, PEX3, PFKL, PFKM, PGD, PGK1, PGRMC1, PGRMC2, PHF3, PHGDH, PHLDA2, PIGO, PKM, PKN2, PKP3, PLAU, PLEC, PLIN3, PML, PMM2, POLR1F, POLR2B, POLR3A, PPME1, PPP2R1A, PRDX1, PRDX2, PRDX3, PRDX4, PRDX5, PRDX6, PRKDC, PRMT1, PRMT5, PROSER2, PRPF19, PRRC2A, PRRC2C, PSMA5, PSMC1, PSMC6, PSMD10, PSMD11, PSMD13, PSMD2, PSME1, PSME2, PSMG1, PTBP1, PTPN1, PUM1, QARS1, QRICH1, RAB21, RAB5A, RACK1, RAN, RANBP1, RANBP6, RANGAP1, RARS1, RBM17, RCC1, REEP5, RFC2, RIC8A, RMC1, RNF213, RNH1, RNPEP, RPL10, RPL11, RPL12, RPL17, RPL18, RPL22, RPL23, RPL24, RPL30, RPL4, RPL5, RPL9, RPLP0, RPLP1, RPN1, RPS12, RPS14, RPS20, RPS23, RPS25, RPS27, RPS27A, RPS3, RPS3A, RPS4X, RPS5, RPS6KA3, RTCA, RTN4, RTTN, RUSF1, S100A10, S100A11, S100A14, S100A2, S100A6, SAE1, SAMHD1, SBDS, SCAMP1, SCAMP4, SDHC, SEC22B, SEC23B, SEC23IP, SEC61A1, SEC63, SERBP1, SERPINB1, SERPINB2, SERPINB5, SF3B3, SFN, SGTA, SHMT2, SKP1, SLC12A9, SLC16A1, SLC25A13, SLC25A20, SLC25A22, SLC25A5, SLC2A1, SLC39A7, SLC43A3, SLC52A2, SLC7A1, SLC7A5, SMS, SMYD5, SNRNP200, SNU13, SNX6, SOAT1, SP1, SPATS2, SPCS3, SRP19, SRP68, SRP9, SRPRA, SRSF7, STAMBP, STAT1, STAT2, STAT3, STK24, STRAP, STRIP1, STXBP2, SURF4, TALDO1, TAPBP, TBC1D2, TBCB, TBCD, TCOF1, TCP1, TFAM, THRAP3, THUMPD1, TIMM50, TK1, TLN1, TMED10, TMOD3, TNPO1, TOMM20, TOMM40, TPP2, TPX2, TRAPPC3, TRIM25, TRIP11, TSN, TTLL12, TUBA1B, TUBA4A, TUBB, TUBB4A, TUFM, TYSND1, UBA6, UBE2D3, UBE2L3, UBE2L6, UBE2O, UBR1, UBR4, UBXN4, UCHL3, UCK2, UMPS, UQCRC2, USP14, USP48, USP5, USP9Y, VARS1, VCP, VDAC1, VDAC2, VDAC3, WDR1, WDR77, WDR83OS, XPO1, XPO5, XPOT, YARS1, YTHDF2, YWHAB, YWHAQ, ZC3H14, ZFR
Column: mmc4.xlsx-Pepsin_intact_sites-Unnamed_1
Caption: Supplemental data 4

Genes (60): AACS, ADISSP, CAPN2, CCT3, CCT7, CCT8, CFL1, CLTC, DCTN2, DENND2D, EEF1A1, EEF2, EGFR, EIF3M, EIF4A1, EIF6, ENO1, GAPDH, GCLM, GNB2, HAT1, HCFC1, HNRNPK, HNRNPL, HSP90AA1, HSP90AB1, HSPA14, HSPA4, KRT13, KRT81, MIF, MTCH2, NAA10, NAP1L1, P4HB, PABPC1, PAPSS1, PGK1, PHGDH, PKM, PPME1, PSMD2, PTBP1, RARS1, RPL10A, RPS2, RPS27A, RPS8, SLC16A1, SMPD4, TGM2, TKT, TMX1, TRIM27, TTLL12, TUBB4A, TXN, VDAC2, WDR43, XPO5
Column: mmc4.xlsx-Pepsin_intact_amb-Unnamed_1
Caption: Supplemental data 4

Genes (392): AAAS, ACADVL, ACAT1, ACLY, ACSF2, ACTB, ACTG1, ACTN1, ACTR3, ADAR, ADSS2, AGL, AHCY, AHSA1, AIMP2, AIP, AKR1A1, ALDH16A1, ALDH9A1, ALDOA, AMPD2, ANAPC7, ANP32B, ANXA1, ANXA5, AP2B1, API5, ARCN1, ARFGAP3, ARMC8, ARMCX5, ATG3, ATP2A2, ATP5MF, ATXN10, BAIAP2, BUB3, CAD, CALR, CAND1, CAP1, CAPN1, CAPNS1, CAPRIN1, CAPZB, CBR1, CCAR2, CCDC25, CCT3, CCT4, CCT5, CCT7, CCT8, CD2AP, CELSR1, CFL1, CHERP, CHLSN, CHMP5, CIP2A, CLIC4, CLTC, CMSS1, CNN2, CNN3, COPA, COPB2, CORO7, CPNE3, CS, CSDE1, CSE1L, CSK, CSTB, CSTF2, CTNNA1, CTNNB1, CTNND1, CTPS1, CYC1, CYFIP1, DARS2, DCTD, DDX1, DDX6, DHFR2, DHX16, DHX9, DIAPH1, DLD, DNAJA1, DNAJA2, DNAJB1, DNAJC7, DRG1, DSP, DSTN, DUT, DYNC1H1, EEF1G, EEF2, EFHD2, EIF2S2, EIF2S3, EIF3G, EIF3H, EIF3I, EIF3J, EIF3L, EIF3M, EIF4G1, ELOC, ENO1, EPRS1, ERAP1, ESYT1, ETF1, EXOC7, F3, FASN, FBXO2, FKBP4, FLNA, FRA10AC1, FSCN1, GANAB, GAPDH, GART, GCN1, GDI2, GFM1, GLRX, GLRX3, GMDS, GMPS, GNAI3, GNB1, GNB2, GNL1, GRPEL1, GSPT1, GSTM3, GSTP1, GTF2I, HADHA, HARS1, HAT1, HCFC1, HDGF, HDLBP, HELB, HINT1, HMCES, HMGCS1, HNRNPA0, HNRNPA2B1, HNRNPH1, HNRNPK, HNRNPL, HNRNPU, HNRNPUL1, HPRT1, HPS3, HSD17B10, HSPA4, HSPA8, HSPA9, HSPD1, HSPH1, IDH1, IFI16, IGF2BP3, IL18, IPO5, IPO7, IQGAP1, ISCU, IST1, JUP, KARS1, KPNA1, KPNB1, KYAT3, LAD1, LAP3, LCP1, LDHA, LDHB, LMNA, LNPEP, LRPPRC, LRRC57, LRRC59, LRRC8C, LTA4H, LYN, MAGEA4, MCAM, MCM2, MCM5, MCM6, MCMBP, MCTS1, MDH1, MIF4GD, MKLN1, MRPL11, MRPL24, MRTO4, MT-ATP8, MTAP, MTHFD1, MVP, NAA15, NARS1, NCAPD2, NDRG3, NFKB1, NIPSNAP3B, NMD3, NOP56, NPEPPS, NRDC, NSDHL, NSUN2, NUBP2, NUCLEOLIN, NUDCD1, NUP188, OAT, OCRL, OXCT1, PA2G4, PAFAH1B2, PAFAH1B3, PARK7, PARP1, PCBP1, PCID2, PCNA, PCSK6, PDCD6IP, PDIA3, PDS5A, PFDN5, PGAM1, PGD, PGK1, PGM1, PHB1, PHGDH, PKM, PLPBP, PLS1, PLS3, PLSCR1, PNPLA8, POLA2, PPA1, PPIA, PPM1G, PPP2R2A, PPP2R5D, PRDX5, PRDX6, PRKAR1A, PRKDC, PRMT1, PSMC1, PSMC2, PSMC5, PSMC6, PSMD1, PSMD11, PSMD12, PSMD13, PSMD6, PSME1, PSME2, PSMG2, PTBP1, PTGES3, RAB13, RAB1A, RAB21, RAB3B, RAB8A, RACK1, RAD21, RAE1, RAN, RANGAP1, RARS1, RBMS1, RCC2, REEP5, RFC2, RHOA, RHOC, RNH1, RNPEP, RPL12, RPL18A, RPL23, RPL3, RPL30, RPL36, RPL4, RPL9, RPN1, RPS11, RPS12, RPS16, RPS17, RPS2, RPS21, RPS28, RPS3, RPS4X, RPS6, RPSA, RRP1, RTRAF, RUVBL1, RUVBL2, S100A16, S100A2, SARAF, SBDS, SEC23B, SEC62, SF3A3, SF3B1, SF3B5, SFN, SGTA, SHMT2, SLC12A2, SLC25A5, SLC30A7, SLIRP, SMC1A, SMC2, SMYD5, SNRNP200, SNU13, SNW1, SORD, SPAG7, SPTBN1, SQOR, SRC, SRP9, SRPK1, SRPRA, SRPRB, SRSF1, SRSF9, STIP1, STK26, SUCLG1, TAGLN2, TALDO1, TCP1, TFAM, TGM2, TIMMDC1, TK1, TMPO, TOMM34, TOMM70, TPP2, TRIR, TRMT112, UBA1, UBE2M, UBL5, UGDH, UQCRC1, UQCRC2, VARS1, VCP, VDAC1, VDAC3, WDR1, WDR5, XPO1, XPO5, XRCC5, YARS1, YWHAQ, YWHAZ
Column: mmc1.xlsx-Lysate-Unnamed_2
Caption: Supplemental data 1

Genes (5): CBR1, DNAJB1, PGD, PHGDH, RPS12
Column: mmc1.xlsx-Lysate_ambiguous-Unnamed_2
Caption: Supplemental data 1

Genes (413): AAAS, ABCE1, ACOX1, ACSL4, ACTB, ACTN1, ACTR10, ACTR3, ADAR, ADPGK, AFDN, AHCY, AIMP2, AKAP1, AKR1A1, ALDOA, ALG3, AMPD2, ANAPC7, ANKRD17, ANXA1, ANXA3, ANXA5, AP1G1, ARFGAP3, ARFRP1, ARMC8, ATAD1, ATG3, ATIC, ATP1A1, ATP2A2, ATP5PO, ATP6V1A, ATXN10, AVEN, BABAM2, BAG5, BAIAP2, BUB3, BZW2, C8orf33, CAD, CAND1, CAPN1, CAPN2, CAPNS1, CAPZB, CARM1, CBR1, CBX3, CCT2, CCT3, CCT4, CCT5, CCT6A, CCT7, CCT8, CFL1, CHCHD2, CHERP, CHLSN, CHMP5, CIP2A, CISD2, CLCC1, CLIC1, CLIC4, CLTC, CMSS1, CNN2, CNN3, CNOT2, COMT, COPA, COPB2, COQ8B, CORO1C, CPNE3, CPSF2, CSE1L, CSK, CSTB, CSTF2, CTNNAL1, CTNND1, CTPS1, CTPS2, CTSD, CTTN, CUL4A, DARS2, DCTN4, DCUN1D1, DDX27, DDX5, DDX52, DDX6, DENR, DHCR24, DHPS, DHX9, DIAPH1, DNMT1, DPYSL2, DSP, DSTN, DUT, DYNC1H1, ECPAS, EEF1G, EEF2, EFHD2, EGFR, EIF2S2, EIF3A, EIF3B, EIF3D, EIF3G, EIF3H, EIF3K, EIF3L, EIF3M, EIF4A1, EIF4G1, EIF5, EPHX4, EPRS1, ERICH6, ERMP1, ESYT1, FARSA, FASN, FLII, FLNA, FLNB, GAPDH, GART, GCLC, GCN1, GFPT1, GGCT, GLRX, GLRX3, GLS, GMPR2, GMPS, GNAI2, GNB1, GNB1L, GNL1, GPD2, GRPEL1, GSK3B, GSPT1, GSTP1, GTF2B, GTF2I, HARS1, HAT1, HCFC1, HDGF, HEATR3, HELLS, HERC1, HGH1, HMGCL, HMGCS1, HNRNPD, HNRNPF, HNRNPH1, HNRNPL, HNRNPU, HPRT1, HSD17B10, HSP90AB1, HSPA8, HSPD1, HSPH1, HUWE1, IDH1, IFIT5, IPO5, IPO7, IST1, JUP, KHSRP, KIFBP, KLHL22, KPNA1, KPNA6, KPNB1, KRI1, LAD1, LAMB1, LANCL2, LARP1, LAS1L, LCP1, LDHA, LGALS1, LNPEP, LONP1, LPP, LRPPRC, LRRC1, LRRC59, LRRFIP1, LTN1, LYRM7, MAGEA4, MCM2, MCM3, MCM6, MCMBP, MED8, METTL16, MIF4GD, MIS18A, MOB4, MRPL11, MRPL21, MSH6, MTAP, MYH9, MYL6, NAA15, NARS1, NCAPD2, NCAPD3, NDC1, NDC80, NDFIP1, NEK9, NFKBIE, NIFK, NLRP2, NNT, NOTCH2, NR3C1, NSDHL, NSUN2, NT5DC1, NUBP2, NUP155, NUP188, NUP93, NUP98, OAT, OCIAD2, ORC3, OSTC, OTUD4, PACSIN3, PAICS, PAPSS1, PBK, PCBP1, PCBP2, PCID2, PDCD6IP, PDE4DIP, PFAS, PGK1, PHB1, PHGDH, PI4KA, PKM, PKP3, PLIN3, PLK1, PLPBP, PLS1, PLSCR1, PMF1, PML, PMM2, POLA2, POLR1A, POLR1G, PPA1, PPIA, PPME1, PPP2R1A, PRDX1, PRDX3, PRDX4, PRDX5, PRDX6, PRKDC, PRMT1, PRRC2C, PSMC2, PSMC6, PSMD11, PSMD12, PSMD13, PSME1, PSME2, PTBP1, PTGES3, RAB21, RAB23, RAB3B, RACK1, RAN, RANGAP1, RARS1, RBBP7, RBM14, RBM5, RBMXL1, RCC2, REEP5, RFC2, RNF213, RNPEP, RPL12, RPL14, RPL23, RPL30, RPL32, RPL4, RPLP1, RPS11, RPS12, RPS16, RPS2, RPS20, RPS21, RPS3, RPS4X, RPS5, RPS6, RPSA, RRM1, RRP1, RRP12, RTN3, RTN4, RUVBL1, S100A14, S100A16, SAP18, SART1, SCYL1, SEC23B, SFN, SGTA, SKP1, SLC12A9, SLC25A24, SLC25A5, SLIRP, SNRNP200, SNU13, SNW1, SNX6, SNX8, SPAG5, SPAG7, SRP68, SRP9, SRPK1, SRPRA, SRRT, SRSF9, STAT1, STIP1, TAF7, TALDO1, TAS2R30, TBC1D15, TCHP, TCP1, TEX264, TFAM, TIPRL, TK1, TLN1, TMPO, TNFAIP2, TOE1, TPP2, TRAP1, TRMT61A, TSN, TUBA1C, TXLNA, TXN, UAP1, UBA2, UBE2L3, UBE2M, UBE2O, UGDH, UMPS, UNC45A, UQCRC2, URGCP, USP15, USP7, UTP6, VBP1, VCP, VDAC1, VDAC2, VDAC3, XPO1, XPO5, YARS1, YWHAQ, ZC3HC1
Column: mmc1.xlsx-Intact-Unnamed_2
Caption: Supplemental data 1

Genes (7): CCT8, GCLM, HSP90AB1, PGD, PGK1, PHGDH, YWHAE
Column: mmc1.xlsx-Intact_ambiguous-Unnamed_2
Caption: Supplemental data 1

Genes (579): AAAS, ABCE1, ACADVL, ACAT1, ACLY, ACOX1, ACSF2, ACSL4, ACTB, ACTG1, ACTN1, ACTR10, ACTR3, ADAR, ADPGK, ADSS2, AFDN, AHCY, AHSA1, AIMP2, AIP, AKAP1, AKR1A1, ALDH16A1, ALDH9A1, ALDOA, ALG3, AMPD2, ANAPC7, ANKRD17, ANP32B, ANXA1, ANXA3, ANXA5, AP1G1, API5, ARFGAP3, ARFRP1, ARMC8, ATAD1, ATG3, ATIC, ATP1A1, ATP2A2, ATP5MF, ATP5PO, ATP6V1A, ATXN10, AVEN, BABAM2, BAG5, BAIAP2, BUB3, BZW2, C8orf33, CAD, CALR, CAND1, CAP1, CAPN1, CAPN2, CAPNS1, CAPRIN1, CAPZB, CARM1, CBR1, CBX3, CCAR2, CCT2, CCT3, CCT4, CCT5, CCT6A, CCT7, CCT8, CDC42, CFL1, CHCHD2, CHERP, CHLSN, CHMP5, CIP2A, CISD2, CLCC1, CLIC1, CLIC4, CLTC, CMSS1, CNN2, CNN3, CNOT2, COMT, COPA, COPB2, COQ8B, CORO1C, CORO7, CPNE3, CPSF2, CS, CSDE1, CSE1L, CSK, CSTB, CSTF2, CTNNA1, CTNNAL1, CTNNB1, CTNND1, CTPS1, CTPS2, CTSD, CTTN, CUL4A, DARS2, DCTD, DCTN4, DCUN1D1, DDX1, DDX27, DDX5, DDX52, DDX6, DENR, DHCR24, DHPS, DHX16, DHX9, DIAPH1, DLD, DNAJA1, DNAJA2, DNAJB1, DNAJC7, DNMT1, DPYSL2, DRG1, DSP, DSTN, DUT, DYNC1H1, ECPAS, EEF1G, EEF2, EFHD2, EGFR, EIF2A, EIF2S2, EIF2S3, EIF3A, EIF3B, EIF3D, EIF3G, EIF3H, EIF3J, EIF3K, EIF3L, EIF3M, EIF4A1, EIF4G1, EIF5, ELOC, EML4, EPHX4, EPRS1, ERAP1, ERICH6, ERMP1, ESYT1, ETF1, EXOC7, F3, FARSA, FASN, FBXO2, FLII, FLNA, FLNB, FRA10AC1, FSCN1, FUBP1, GANAB, GAPDH, GART, GCLC, GCLM, GCN1, GDI2, GFM1, GFPT1, GGCT, GLRX, GLRX3, GLS, GMPR2, GMPS, GNAI2, GNAI3, GNB1, GNB1L, GNB2, GNL1, GPD2, GRPEL1, GSK3B, GSPT1, GSTM3, GSTP1, GTF2B, GTF2I, HADHA, HARS1, HAT1, HCFC1, HDGF, HDLBP, HEATR3, HELLS, HERC1, HGF, HGH1, HINT1, HMCES, HMGCL, HMGCS1, HNRNPA0, HNRNPA2B1, HNRNPD, HNRNPF, HNRNPH1, HNRNPK, HNRNPL, HNRNPU, HNRNPUL1, HPRT1, HPS3, HSD17B10, HSP90AB1, HSPA4, HSPA8, HSPA9, HSPD1, HSPH1, HUWE1, IAH1, IDH1, IFIT5, IL18, IPO5, IPO7, IQGAP1, ISCU, IST1, JUP, KARS1, KHSRP, KIFBP, KLHL22, KPNA1, KPNA6, KPNB1, KRI1, KYAT3, LAD1, LAMB1, LANCL2, LAP3, LARP1, LAS1L, LCP1, LDHA, LGALS1, LMNA, LNPEP, LONP1, LPP, LRPPRC, LRRC1, LRRC59, LRRC8C, LRRFIP1, LTA4H, LTN1, LYRM7, MAGEA4, MCAM, MCM2, MCM3, MCM5, MCM6, MCMBP, MCTS1, MDH1, MED8, METTL16, MIF4GD, MIS18A, MOB4, MRPL11, MRPL21, MRPL24, MRTO4, MSH6, MTAP, MTHFD1, MVP, MYH9, MYL6, NAA15, NARS1, NCAPD2, NCAPD3, NDC1, NDC80, NDFIP1, NDRG3, NEK9, NFKB1, NFKBIE, NIFK, NIPSNAP3B, NLRP2, NNT, NOP56, NOTCH2, NPEPPS, NR3C1, NRDC, NSDHL, NSUN2, NT5DC1, NUBP2, NUCLEOLIN, NUDCD1, NUP155, NUP188, NUP93, NUP98, OAT, OCIAD2, ORC3, OSTC, OTUD4, OXCT1, PA2G4, PACSIN3, PAFAH1B2, PAFAH1B3, PAICS, PAPSS1, PARK7, PARP1, PBK, PCBP1, PCBP2, PCID2, PCSK6, PDCD6IP, PDE12, PDE4DIP, PDIA3, PDS5A, PFAS, PGAM1, PGD, PGK1, PGM1, PHB1, PHGDH, PI4KA, PKM, PKP3, PLIN3, PLK1, PLPBP, PLS1, PLS3, PLSCR1, PMF1, PML, PMM2, POLA2, POLR1A, POLR1G, PPA1, PPIA, PPIB, PPM1G, PPME1, PPP2R1A, PPP2R2A, PPP2R5D, PRDX1, PRDX3, PRDX4, PRDX5, PRDX6, PRKAR1A, PRKDC, PRMT1, PRRC2C, PSMC1, PSMC2, PSMC5, PSMC6, PSMD1, PSMD11, PSMD12, PSMD13, PSMD6, PSME1, PSME2, PSMG2, PTBP1, PTGES3, RAB13, RAB1A, RAB21, RAB23, RAB3B, RAB8A, RACK1, RAD21, RAE1, RAN, RANGAP1, RARS1, RBBP7, RBM14, RBM5, RBMS1, RBMS2, RBMXL1, RCC2, REEP5, RFC2, RHOA, RHOC, RNF213, RNH1, RNPEP, RPL12, RPL14, RPL18A, RPL23, RPL3, RPL30, RPL32, RPL4, RPL9, RPLP1, RPN1, RPS11, RPS12, RPS16, RPS17, RPS2, RPS20, RPS21, RPS28, RPS3, RPS4X, RPS5, RPS6, RPSA, RRM1, RRP1, RRP12, RTN3, RTN4, RTRAF, RUVBL1, RUVBL2, S100A14, S100A16, S100A2, SAP18, SARAF, SART1, SCYL1, SEC23B, SEC62, SERPINB5, SF3A3, SF3B5, SFN, SGTA, SKP1, SLC12A2, SLC12A9, SLC25A24, SLC25A5, SLC30A7, SLIRP, SMC1A, SNRNP200, SNU13, SNW1, SNX6, SNX8, SORD, SPAG5, SPAG7, SPTBN1, SRP68, SRP9, SRPK1, SRPRA, SRPRB, SRRT, SRSF1, SRSF9, STAT1, STAT3, STIP1, STK26, SUCLG1, TAF7, TAGLN2, TALDO1, TAS2R30, TBC1D15, TCHP, TCP1, TEX264, TFAM, TFRC, TGM2, THUMPD1, TIPRL, TK1, TLN1, TMPO, TNFAIP2, TOE1, TOMM34, TOMM70, TPP2, TRAP1, TRIR, TRMT112, TRMT61A, TSN, TUBA1C, TXLNA, TXN, UAP1, UBA1, UBA2, UBE2L3, UBE2M, UBE2O, UBE2R2, UGDH, UMPS, UNC45A, UQCRC1, UQCRC2, URGCP, USP15, USP7, UTP6, VARS1, VBP1, VCP, VDAC1, VDAC2, VDAC3, WDR5, XPO1, XPO5, XRCC5, XRCC6, YARS1, YWHAE, YWHAQ, YWHAZ, ZC3HAV1, ZC3HC1
Column: mmc3.xlsx-Student_t-test-Unnamed_2
Caption: Supplemental data 3

Paper: PMC9803953
